Paper: PMC8606899
Source: Rummagene, which extracts columns of genes from supplementary tables. Genes are given as human symbols even where the study used another organism, and not in the table's order.

Column: main.nxml--Gene
Caption: in high linkage disequilibrium (r2 = 0.98) with the missense variant p.I148M at PNPLA3. **Table 1**  Association of previously identified functional variants linked with liver diseases in the present genome-wide association studyβ (minor allele)MTARC1GCKRHSD17B13aMBOAT7APOETM6SF2PNPLA3
Genes (6): APOE TM6SF2 MTARC1 PNPLA3 GCKR MBOAT7

Column: mmc2.xlsx-Table_S1-Unnamed_3
Caption: revealed genetic variation at 3 additional loci (GCKR, LPL, and FTO) associated with NAFLD (**Table S1**)  Table S1. SNPs associated with NAFLD (<5 × 10−8) through risk factor-informed GWAS, related to Figure 1
Genes (8): APOE LPL SAMM50 PNPLA3 TRIB1 SUGP1 FTO GCKR

Column: mmc6.xlsx-Table_S5-Unnamed_1; mmc4.xlsx-Table_S3-Unnamed_1; mmc3.xlsx-Table_S2-Unnamed_1
Caption: with the exception of the variants at the FTO and at the LPL loci (**Table S5**)  Table S5. Impact of the 7 variants’ association with NAFLD on NAFLD in the Mass General Brigham Biobank and liver fat accumulation and liver enzymes in the UK Biobank, related to Figure 1
Genes (6): GCKR PNPLA3 TRIB1 FTO APOE LPL
